Paper: PMC11846413
Gene lists read by software from the paper's tables and supplementary files (Rummagene). Names were converted to human gene symbols, whatever the organism studied; row order is not kept.

Column: 12906_2025_Article_4823.nxml-Table_2-Common_name
Genes (10): AKT1, EGFR, EP300, ESR1, GRB2, HSP90AA1, HSP90AB1, MAPK1, PRKACA, SRC
